Gene lists read by software from the paper's tables and supplementary files (Rummagene). Names were converted to human gene symbols, whatever the organism studied; row order is not kept.

Genes (23): OCA2, CD2, CD19, CCR7, CD68, CD3D, CD163, VSIG4, IL10, CD3E, GZMB, CCR8, FOXP3, CTLA4, CD86, MS4A4A, LAG3, CCL2, STAT5B, CD8A, CD8B, CD79A, IRF5
Column: fonc-11-611038.nxml--Gene_markers
Caption: T cells, T cells (general), B cells and neutrophils in GBM and LGG ( **Table 4**)  Correlation analysis between CHI3L2 and markers of immune cells in GBM and LGGPCD86CD115 (CSF1R)CCL2CD68IL10INOS (NOS2)IRF5COX2 (PTGS2)CD163VSIG4MS4A4AFOXP3CCR8STAT5BTGFβ1PD-1 (PDCD1)CTLA4LAG3TIM-3 (HAVCR2)GZMBCD3DCD3ECD2CD8ACD8BCD19CD79ACD66b (CEACAM8)CD11b (ITGAM)CCR7

Paper: PMC8084183
